Paper: PMC10562429
Source: Rummagene, which extracts columns of genes from supplementary tables. Genes are given as human symbols even where the study used another organism, and not in the table's order.

Column: 41467_2023_41891_MOESM9_ESM.xlsx-CDKi_8h_downregulated_Cell_Comp-Genes
Caption: of 11, 30, 165, 485 and 908 proteins at 0.5, 1, 4, 8 and **2**  Supplementary Data 2
Genes (8): C3, CD44, FGL2, IKZF1, IL12B, LACC1, LAD1, SDC4
